Paper: PMC11995005
Source: Rummagene, which extracts columns of genes from supplementary tables. Genes are given as human symbols even where the study used another organism, and not in the table's order.

Column: ccr-24-3528_supplementary_table_s3_suppts3.docx-0-gene
Genes (166): A1CF ACLY ADAM9 AKR1C4 ALDH1A1 ANXA2 ANXA4 ARHGEF10L ATP1B1 BCL7A BLVRB BTBD16 BTG2 BYSL C11orf96 C17orf113 C9orf57 CD24 CD37 CD52 CD79A CEACAM1 CEACAM5 CELF3 COL27A1 CORO1A CPNE7 CYP3A5 DAB2IP DEPTOR DERL3 DGAT1 DHX58 DNAAF1 DPEP1 ECT2 EDNRA ELAPOR1 EPHA2 EPPK1 EPS8L2 ERBB2 EVI2B EVL FABP1 FAM187A FKBP4 FOLR2 FREM1 FSCB GALNT3 GCNT3 GJB1 GPRC5A GPX2 GSDMB GUCA2A GUCY1B1 H1-3 H2AC13 H2BC10 H2BC14 H3C6 H3C7 H3C8 H4C4 H4C6 HBB HMGCS1 HMGCS2 HSD17B2 HSPB1 HUNK IARS1 IFI6 IGLL5 IL1RAPL2 IRS1 JCHAIN KCNE3 KLHL10 KLHL11 KLRD1 KRT18 KRT20 KRT6A KRT7 KRTAP13-1 LAMC2 LAPTM5 LCE6A LCN2 LGALS4 LMO4 LSP1 LYZ MAL MCM7 MDFI MMP7 MRPL14 MZB1 NKIRAS2 NME9 NT5C3B NUDT10 OLFML1 OLFML2A ONECUT2 OPTC OR13C4 OR2W1 OR6C1 PCSK1N PDIA4 PERP PI3 PIGR PIM2 PLA2G2A PLPP2 PRDM1 PRKG1 PRSS3 PSAPL1 PTGR1 PTPRC RAB5C RAPGEFL1 RASL11A REG4 RGS1 RMDN2 RRM2 RTL3 S100A10 S100A16 S100A6 SCAND3 SCGB3A2 SELENBP1 SEMA4G SERPINA1 SERPINE1 SFT2D3 SIM2 SLITRK1 SLPI SOX21 SPINT2 SPIRE2 SRGN TENT5C TMEM45B TMPRSS4 TNFRSF21 TOMM6 TRIM31 TRIM63 TSPAN3 TSPAN8 VIM WNK2 XPO5 ZFP2 ZG16B
